Gene lists read by software from the paper's tables and supplementary files (Rummagene). Names were converted to human gene symbols, whatever the organism studied; row order is not kept.

Genes (16): GAPDH, LGALS3, ST3GAL1, ST3GAL2, ST3GAL3, ST3GAL4, ST3GAL5, ST3GAL6, ST6GAL1, ST6GAL2, ST6GALNAC1, ST6GALNAC2, ST6GALNAC3, ST6GALNAC4, ST6GALNAC5, ST6GALNAC6
Column: v1.xml-Table_1-Target

Paper: PMC13607565
